Paper: PMC9830223 (part 3 of 3)
Gene lists read by software from the paper's tables and supplementary files (Rummagene). Names were converted to human gene symbols, whatever the organism studied; row order is not kept.

Column: mmc9.xlsx-Sheet1-Unnamed_13
Genes (67): ABCA6, ABCA9, ADCY6, ADIPOQ, APC, C11orf52, CA13, CCDC88A, CCSER1, CD207, CNTD1, COL4A3, CPM, CRP, CTTNBP2NL, DAP3, EBPL, EFHC1, F13A1, FCER1A, GABRA1, GCSAML, GPHB5, GPR82, GXYLT2, HMGB2, IFIT1, IFIT2, LIMA1, LRATD1, LRRC69, MAPK4, MISFA, MMP27, MMP9, MPC1L, MPL, MRPS16, NEURL1, NMRK2, NRG1, OPHN1, OR5AP2, PALM3, PEAR1, PHKA1, PIERCE2, PLCB4, PLXDC2, POFUT3, PPFIA2, PRRG1, RBPMS2, RGSL1, SERPINE3, SESTD1, SLC17A2, SLC26A8, TENM1, TLR2, TNC, TNFSF15, TNNT1, TRIM14, TTC7B, VCAN, ZNF157

Column: mmc9.xlsx-Sheet1-Unnamed_17
Genes (67): ADAMTS8, ADIRF, ANKRD13B, ANKRD22, ARHGAP39, ATP5IF1, C11orf91, CBFA2T3, CENPF, CHD5, CHGA, CRYBA4, DIAPH3, DNM3, DUSP1, DYNC2I1, E4F1, FLRT1, FOXC1, FOXI1, GARIN4, GARNL3, HBM, HBQ1, ICAM4, IL13RA2, IRGC, KCNJ15, KIF14, KLF14, LENG1, MYH3, NKPD1, NR4A1, NUCB1, PARPBP, PCDHAC2, PCSK6, PEG3, PHACTR3, PLEKHG2, POLN, POU3F1, PPM1N, PPP1R15A, PRR11, RAPGEFL1, RGS19, RNF121, RSPH9, SAMD7, SCX, SERTAD3, SHH, SLC25A21, SLC2A9, SLC35B2, SMIM32, SNCG, SOX6, SRRM4, TMC4, TNFAIP6, VSIG10L, WNK2, ZC3H3, ZNF358

Column: mmc14.xlsx-Sheet1-Table_S13_TFs_and_their_target_genes
Caption: were DE PCGs, stage-specific PCGs, and molecules in the significant modules of WGCNA, respectively (**Table S13**)  Table S13. TFs and their target genes, related to Figure 6
Genes (41): ARID3B, BHLHA15, CDX4, CEBPG, CREB3L2, CREB5, EGR1, EGR2, EGR3, ETS2, FOXJ2, FOXK2, FOXO1, GATA2, GATA3, HES1, HIC1, IRF2, IRF7, IRF9, KLF1, MAZ, MEF2A, MEF2D, MITF, MSGN1, NFATC1, NFATC2, NFIC, NR2E1, POU2F2, RFX1, RXRA, SNAI1, SP4, TCF3, TCF7L2, TF, TFDP1, TGIF1, TRPS1

Column: mmc15.xlsx-Sheet1-Unnamed_2
Caption: and 258 SDMs, respectively (correlation value ≥0.7 or ≤ −0.7 and p < 0.05, **Tables S14**)  Table S14. Results of integrated analysis of metabolome and transcriptome in development stages (correlation value ≥0.7 or ≤ −0.7 and p < 0.05), related to Figure 8
Genes (2453): A2M, A4GALT, AAAS, ABCA1, ABCA6, ABCA9, ABCC1, ABCC10, ABCC3, ABCC5, ABCD1, ABCG1, ABHD12, ABHD17B, ABHD17C, ABHD2, ABHD8, ABLIM3, ABR, ABRACL, ABT1, ACAA1, ACAA2, ACACA, ACAP1, ACAP3, ACCSL, ACER2, ACHE, ACKR3, ACO1, ACOX2, ACSL1, ACSS3, ACTA2, ACTR6, ACVR1, ACVR1B, ADAM15, ADAM19, ADAM8, ADAM9, ADAMTS18, ADAMTS19, ADAMTS2, ADAMTS7, ADAMTS9, ADAMTSL4, ADAP1, ADAP2, ADAR, ADARB2, ADCK1, ADCK2, ADCK5, ADCY4, ADCY8, ADCY9, ADD2, ADD3, ADGRA2, ADGRE5, ADGRG3, ADGRG5, ADGRL2, ADH5, ADORA1, ADORA2A, ADRA2C, AFF1, AFF2, AGAP2, AGBL2, AGBL4, AGFG2, AGMO, AGO2, AGPAT2, AGR2, AGRN, AHRR, AHSP, AJUBA, AK1, AK6, AKAP10, AKAP17A, AKAP19, AKR1C2, AKT1S1, AKTIP, ALAD, ALDH1L2, ALG2, ALKBH2, ALOX5AP, ALX4, ALYREF, AMBRA1, AMELY, AMOTL2, AMPD2, ANAPC13, ANAPC16, ANAPC2, ANGPTL4, ANK1, ANKLE1, ANKRA2, ANKRD1, ANKRD11, ANKRD13D, ANKRD40CL, ANKRD52, ANKRD61, ANKS1A, ANO10, ANO9, ANXA5, ANXA6, AP1B1, AP2A1, AP2A2, AP3M2, AP4B1, AP5Z1, APBA1, APBA3, APBB1, APBB3, APC2, APEX1, APH1B, API5, APIP, APOA2, APOBEC3B, APOM, AQP9, ARAP1, ARAP2, ARAP3, AREL1, ARFGAP2, ARFRP1, ARG2, ARHGAP1, ARHGAP17, ARHGAP18, ARHGAP21, ARHGAP26, ARHGAP27, ARHGAP31, ARHGAP32, ARHGAP35, ARHGAP6, ARHGAP9, ARHGDIA, ARHGEF10L, ARHGEF11, ARHGEF16, ARHGEF18, ARHGEF2, ARHGEF38, ARID1A, ARID1B, ARID3A, ARID3B, ARL10, ARL6IP4, ARL6IP5, ARMC1, ARPC5L, ARRDC2, ARRDC3, ARV1, ASAH1, ASAP1, ASAP3, ASF1A, ASF1B, ASPG, ASPM, ASPSCR1, ASRGL1, ASXL1, ATF3, ATF7IP2, ATG2A, ATG7, ATMIN, ATN1, ATOH7, ATOSB, ATP1A1, ATP1B1, ATP1B4, ATP2A2, ATP2A3, ATP2B4, ATP4B, ATP5IF1, ATP5MC1, ATP5MC3, ATP5ME, ATP5MK, ATP5PB, ATP5PO, ATP6AP1, ATP6AP2, ATP6V0D1, ATP6V1B2, ATP8B2, ATP8B4, ATP9A, ATRAID, ATXN1, ATXN2L, ATXN7L2, AUP1, AVPR2, AXIN1, AXIN2, AZIN2, AZU1, B3GALT2, B3GNT8, B4GALT5, B9D1, BAD, BAG6, BAMBI, BAZ2A, BBS10, BBS7, BBS9, BCAT2, BCL2L15, BCL3, BCL6, BCORL1, BEND7, BEST1, BEST3, BEST4, BEX3, BGLAP, BHLHA15, BICRA, BIN1, BIN3, BLK, BLNK, BLVRA, BLVRB, BMX, BPNT1, BRAT1, BRD1, BRD3, BRF1, BRMS1, BRPF3, BRSK2, BST1, BTBD18, BTBD19, BTG3, BZW1, C10orf62, C11orf42, C11orf71, C18orf21, C19orf25, C19orf38, C1QTNF12, C1RL, C2, C2CD3, C3, C3orf18, C3orf52, C3orf70, C4BPA, C5, C5AR1, C5AR2, C6orf120, C6orf136, C8orf58, C8orf82, C9orf85, CA1, CA12, CA2, CABLES2, CACNA1D, CACNA1E, CACNA1S, CACNG6, CAD, CADM1, CALCRL, CALM1, CAMKK1, CAMLG, CAMSAP1, CAMSAP2, CAMTA2, CAND1, CAPN10, CAPN15, CAPN3, CAPN5, CARD11, CARF, CARMIL2, CARS1, CASK, CASKIN2, CASP7, CASP9, CASQ2, CASTOR2, CATSPERG, CAVIN2, CBARP, CBFA2T3, CBFB, CBL, CBX6, CC2D2A, CCDC107, CCDC127, CCDC137, CCDC146, CCDC152, CCDC154, CCDC170, CCDC32, CCDC42, CCDC50, CCDC60, CCDC88A, CCDC9, CCDC9B, CCL3L1, CCM2, CCM2L, CCNB1, CCNB1IP1, CCNC, CCNF, CCNG1, CCR7, CCR9, CCRL2, CCSER1, CCT8, CD14, CD164, CD177, CD19, CD1E, CD200R1, CD207, CD22, CD24, CD247, CD28, CD3D, CD3E, CD40, CD58, CD68, CD69, CD79B, CD96, CDADC1, CDC23, CDC34, CDC42BPA, CDC42BPB, CDC42BPG, CDC42EP4, CDC5L, CDCA4, CDH23, CDH24, CDHR5, CDIP1, CDK1, CDK10, CDK16, CDK18, CDK2, CDK2AP1, CDK4, CDKN2C, CDS1, CEBPB, CEBPE, CEBPG, CEMIP2, CEND1, CENPN, CEP104, CEP112, CEP131, CEP192, CEP43, CEP72, CERS4, CETN2, CFAP410, CFD, CGA, CHCHD1, CHD6, CHI3L1, CHI3L2, CHPF, CHPF2, CHRM4, CHRNA2, CHRNB2, CHST10, CHST15, CHST2, CHURC1, CIAPIN1, CIC, CIDEB, CINP, CIZ1, CKB, CLASRP, CLCA1, CLCA4, CLCN5, CLCN6, CLCN7, CLDN3, CLDN4, CLDND1, CLEC14A, CLEC17A, CLEC1A, CLEC2B, CLEC5A, CLIP4, CLP1, CLPTM1, CLU, CLYBL, CMIP, CMKLR1, CMTM2, CMTM5, CMTR1, CNDP2, CNGA4, CNKSR2, CNKSR3, CNMD, CNOT3, CNOT7, CNR2, CNTD1, CNTNAP1, COASY, COL10A1, COL16A1, COL18A1, COL4A3, COL4A4, COLQ, COMMD2, COMMD4, COMMD6, COMMD9, COPS5, COQ10B, CORO6, COX10, COX16, COX7A2L, COX7B, CPD, CPEB3, CPED1, CPLANE1, CPM, CPSF6, CPT1A, CPT1B, CPT1C, CRACR2A, CRAMP1, CRCP, CREB3L2, CREBBP, CREG1, CRIP2, CRISPLD2, CRLS1, CROCC, CRTAM, CRTAP, CRTC1, CRTC2, CRTC3, CRYBG1, CRYBG3, CSF1, CSF1R, CSF2RB, CSF3R, CSKMT, CSNK1D, CSRNP2, CSRP2, CST3, CSTA, CTBP1, CTBP2, CTIF, CTLA4, CTNND1, CTSB, CTSD, CTSO, CTSS, CTTNBP2NL, CTU2, CUBN, CUEDC1, CUX1, CXCL2, CXCL8, CXCR6, CXXC5, CYB561A3, CYB5A, CYBB, CYP20A1, CYP27A1, CYP4F3, CYP51A1, CYSLTR2, CYTH4, DAAM1, DAGLA, DAGLB, DAP, DAPK1, DAPL1, DAXX, DBI, DBN1, DCAF15, DDX11, DDX18, DDX20, DDX27, DDX41, DDX51, DEK, DENND1A, DENND3, DENND5A, DENND6B, DERL3, DGAT2, DGKD, DGUOK, DHRS13, DHRS7B, DHRS9, DHX34, DHX40, DHX58, DIAPH1, DIAPH2, DIDO1, DIPK1B, DKC1, DLEC1, DLG5, DMTN, DNAAF2, DNAAF5, DNAH9, DNAJB13, DNAJC10, DNAJC18, DNAJC22, DNAJC8, DNASE1, DNM1, DNM2, DNTT, DOCK1, DOCK4, DOCK6, DOK5, DOK6, DOP1B, DOT1L, DPEP1, DPEP2, DPP7, DPYSL3, DR1, DRC1, DRC3, DRC4, DRC5, DRG2, DTD2, DTNA, DTX3, DUSP1, DUSP2, DUT, DVL1, DVL3, DYNC1H1, DYNLT4, DYRK1B, DYRK3, DYSF, E2F2, EBAG9, EBP, ECE1, ECM1, EEF1D, EEIG1, EEPD1, EFCAB8, EGF, EGFL8, EGR1, EGR2, EGR3, EHBP1L1, EHF, EHMT1, EIF2A, EIF2AK2, EIF2B5, EIF3E, EIF3I, EIF3M, EIF4B, EIF4E3, EIF4EBP1, EIF4G2, EIF4H, EIF5, EIF5A2, ELF1, ELF4, ELL, ELL3, ELMO2, ELN, ELP6, EMC10, EME2, EMG1, EMILIN2, EML3, ENO4, ENOSF1, ENTPD3, ENY2, EP300, EP400, EPB41L2, EPB42, EPN1, EPN2, EPS8, EPX, ERC1, EREG, ERFE, ERH, ERMAP, ESPL1, ESRP2, ETF1, ETFRF1, ETNK2, ETS2, ETV6, EVI2B, EXD3, EXO1, EXOSC4, EXOSC5, EXPH5, EXT1, EZH1, F13A1, F2RL2, F2RL3, F7, FAAP100, FAAP20, FAAP24, FADS2, FADS3, FAM110B, FAM111A, FAM114A1, FAM114A2, FAM120A, FAM13A, FAM168A, FAM171B, FAM193A, FAM193B, FAM194C, FAM20C, FAM219B, FAM43A, FAM50B, FAM53A, FAM89A, FAM8A1, FANCA, FANCD2, FARP1, FASLG, FASTK, FBF1, FBLN2, FBRS, FBXL16, FBXL18, FBXL5, FBXL7, FBXO3, FBXW5, FCER1A, FCER2, FCF1, FCHSD2, FCMR, FCRL6, FCRLA, FCSK, FES, FFAR2, FGFR3, FGGY, FGR, FHDC1, FHIP1B, FHIP2B, FHL1, FHL2, FKBP15, FLII, FLNC, FLOT2, FLT1, FLT3, FLVCR2, FLYWCH2, FMC1, FMN1, FMNL1, FMO5, FN1, FNBP1L, FOS, FOSB, FOSL2, FOXI1, FOXJ2, FOXK1, FOXK2, FOXN1, FOXO1, FOXO4, FOXS1, FPGT, FRAT2, FRMPD4, FSCN2, FSIP1, FSTL3, FUCA1, FUOM, FURIN, FUT7, FYTTD1, FZD4, G2E3, G6PD, GAA, GAB1, GAB2, GABRA1, GABRB1, GAK, GALNS, GALNT10, GALNT12, GALNT15, GALNT17, GAN, GAPT, GAS7, GATA3, GATAD1, GATAD2A, GATAD2B, GATM, GBE1, GCNT7, GCSAML, GDE1, GDI1, GFUS, GGT7, GHDC, GHITM, GID8, GLDC, GLG1, GLI4, GLIS2, GLIS3, GLRX3, GMPPA, GNAT3, GNAZ, GNB4, GNG10, GNL3, GOT2, GPAT3, GPAT4, GPATCH11, GPBAR1, GPC1, GPD2, GPER1, GPHN, GPR107, GPR15, GPR32, GPR34, GPR35, GPR68, GPR82, GPSM1, GRAMD1A, GREB1L, GRIP2, GRK3, GRK6, GRTP1, GRWD1, GSTO1, GSTO2, GTF3C1, GTPBP1, GTPBP10, GTPBP2, GTPBP3, GTSE1, GUCY1A1, GUCY1B1, GUK1, GXYLT2, GYS1, GZMK, H2AC21, H2AC25, H2AC6, H2AZ1, H2BC26, H6PD, HACD4, HARBI1, HAT1, HAUS2, HAUS5, HAUS7, HBM, HBZ, HCK, HCRT, HDAC5, HDAC6, HDAC9, HDDC3, HDGFL2, HDHD3, HELB, HEPH, HERC5, HES1, HES4, HEXD, HGF, HGS, HIC1, HIGD1A, HINT3, HIP1, HIP1R, HIPK2, HK3, HKDC1, HLA-DOB, HLA-DRA, HLX, HMBS, HMCN1, HMGB2, HMGCS1, HMGN4, HMMR, HMOX1, HMOX2, HNMT, HNRNPH3, HPCAL1, HS6ST1, HSBP1L1, HSD11B2, HSD17B8, HSF1, HSF4, HSPA13, HSPB1, HTR2A, HTR4, HTR7, HTT, IARS1, ICOS, ID3, IDI1, IER3, IFI6, IFIT1, IFIT2, IFNGR1, IGF1R, IGF2BP2, IGF2R, IGFALS, IGFBP2, IGSF6, IHO1, IKBKE, IL10, IL10RB, IL13RA1, IL17B, IL17RA, IL18, IL18RAP, IL1R2, IL1RAP, IL2, IL36R, IL4R, ILF2, IMPDH1, INCENP, INIP, INMT, INO80E, INPP5A, INPP5D, INPP5E, INSR, INSYN2A, INTS1, INTS3, IPMK, IQSEC1, IQSEC2, IRAK1, IRAK3, IRAK4, IRF7, IRF9, ISG15, ISG20, ITGAL, ITGAM, ITGB2, ITGB8, ITK, ITPR3, ITPRIPL2, ITSN1, JAM3, JARID2, JCAD, JCHAIN, JDP2, JKAMP, JOSD1, JPT2, JRKL, KATNB1, KBTBD11, KCNA3, KCNB1, KCNJ16, KCNJ2, KCNK13, KCNN3, KCNQ3, KCNRG, KCNS1, KCNT1, KCP, KDM4A, KDM4B, KDM6B, KDM7A, KDR, KGD4, KHNYN, KHSRP, KIAA0513, KIAA0930, KIAA1143, KIAA1328, KIF13A, KIF1A, KIF1C, KIF21B, KIF26A, KIF4A, KIFC2, KIRREL3, KLC3, KLC4, KLF1, KLHDC4, KLHDC8B, KLHL13, KLHL3, KLRB1, KLRD1, KLRG1, KMT2C, KPNA5, KSR1, KYAT3, KYNU, L1CAM, LAMB3, LANCL1, LARGE1, LARP1, LASP1, LAX1, LBX2, LCK, LDHA, LDLRAP1, LENG8, LEPROTL1, LGALS3, LGALSL, LHPP, LIPE, LIPH, LLGL1, LMAN1L, LMAN2L, LMF2, LONRF3, LPAR1, LPAR3, LPCAT1, LPXN, LRCH1, LRP6, LRP8, LRR1, LRRC14, LRRC32, LRRC36, LRRC45, LRRC4B, LRRC51, LRRC75A, LRRC8A, LRRC8D, LRRIQ3, LRRK1, LRRTM2, LSM3, LSM6, LSM8, LSMEM2, LSP1, LSS, LTA4H, LTB4R, LTBR, LTF, LTO1, LUC7L, LUZP1, LXN, LYL1, LYN, LYSET, LYSMD2, LZIC, LZTS2, M1AP, MACO1, MACROD2, MAD2L1, MAGI2, MAGIX, MAGT1, MAMDC2, MAMDC4, MAML1, MAN1C1, MAN2A2, MAN2C1, MANSC4, MAOB, MAP1A, MAP1LC3A, MAP1S, MAP2K3, MAP2K7, MAP3K14, MAP3K20, MAP3K7CL, MAP3K9, MAP4K1, MAP4K2, MAP4K3, MAP7D1, MAPK11, MAPK13, MAPK4, MAPK8IP2, MAPRE2, MARCHF3, MARK2, MARK4, MARS2, MAST3, MATK, MAZ, MB21D2, MBD4, MBD6, MBLAC1, MBNL2, MBOAT7, MCAT, MCF2L, MCM2, MCM3AP, MCRIP1, MCRIP2, MDC1, MDH1, MED12, MED12L, MED25, MED31, MEF2A, MEF2D, MEGF8, MEGF9, MEIS1, MERTK, MEST, MET, METTL17, METTL18, METTL23, METTL26, METTL8, MFF, MFHAS1, MFN2, MGAT2, MGLL, MGME1, MGRN1, MGST3, MICALL2, MIDEAS, MIDN, MINDY1, MINK1, MIS12, MIS18A, MITF, MKKS, MLLT1, MLXIP, MMGT1, MMP25, MMP3, MMP8, MMP9, MN1, MNT, MOB1A, MOB2, MOB3B, MOB4, MOCS3, MOGAT2, MORC3, MORN4, MOV10, MPL, MPZL1, MRC2, MROH1, MRPL11, MRPL22, MRPL40, MRPL41, MRPL44, MRPL45, MRPL48, MRPL50, MRPS10, MRPS18B, MRPS2, MRPS25, MRPS26, MRTFB, MS4A8, MSANTD4, MSL1, MSMO1, MSR1, MSRB1, MT-ND3, MT3, MTA1, MTARC2, MTCL1, MTOR, MTPN, MTURN, MUS81, MX1, MXD1, MXD3, MYBL2, MYBPC2, MYBPC3, MYBPH, MYCL, MYL4, MYL9, MYO1E, MYO1F, MYO1G, MYOF, MZB1, NAA60, NACC2, NADK, NAGK, NAP1L1, NAP1L4, NAPSA, NAV1, NAV3, NAXD, NBEA, NBEAL2, NCAM1, NCF1, NCK2, NCLN, NCOA2, NCOR2, NDC80, NDEL1, NDFIP2, NDOR1, NDST1, NDUFA11, NDUFAF2, NDUFAF3, NDUFAF7, NDUFB11, NDUFB8, NDUFS3, NECTIN1, NELFA, NELFCD, NF1, NFAM1, NFE2, NFE2L1, NFE2L3, NFIA, NFIL3, NFYB, NHERF2, NHSL1, NHSL2, NIBAN1, NIBAN2, NID1, NIFK, NIPAL3, NIPSNAP3A, NKX3-1, NLE1, NLRC5, NLRP12, NLRX1, NME1, NMRAL1, NOD2, NOL3, NOP56, NOS3, NOSIP, NOTCH1, NOTUM, NOXA1, NPDC1, NPHP4, NPM1, NPRL3, NQO1, NR1I3, NR2E1, NR4A1, NR4A2, NRARP, NRAS, NRBP2, NREP, NRG1, NRGN, NRP2, NSA2, NSDHL, NSUN3, NT5C3B, NT5DC1, NTAN1, NTHL1, NUBP2, NUDT1, NUDT16, NUDT2, NUDT21, NUDT7, NUMA1, NUP107, NUP205, NUP214, NUP35, NUP43, NUP54, NXPE3, NXT1, OBI1, OBSCN, OGDH, OGFRL1, OGN, OLFM1, OLFML2B, OLIG1, OLIG2, OLR1, OMG, OPHN1, OPRL1, OR52W1, ORC1, ORC6, ORMDL1, ORMDL3, OSBPL11, OSBPL2, OSBPL3, OSBPL5, OSBPL7, OSCAR, OSM, OSTC, OTUB2, OXLD1, OXSM, P2RX7, P2RY1, P2RY10, P2RY12, P2RY13, P4HA1, PACS1, PACS2, PACSIN1, PADI4, PAIP1, PALB2, PALS1, PAM16, PANK4, PAPLN, PAPSS1, PARD6B, PARM1, PARP14, PARP4, PARVB, PCDHGA4, PCDHGB5, PCED1A, PCED1B, PCLAF, PCNA, PCNX3, PCP4L1, PCSK2, PCYOX1L, PCYT2, PDC, PDCD10, PDE2A, PDE3A, PDE3B, PDE4A, PDE5A, PDE6A, PDE7B, PDGFD, PDIK1L, PDK1, PDK4, PDLIM1, PDLIM5, PDLIM7, PDSS2, PDXK, PEAK1, PEAK3, PEAR1, PELO, PER1, PERP, PES1, PEX11G, PEX13, PEX14, PEX16, PFDN4, PFKFB3, PFKFB4, PFN2, PGAM2, PGC, PGD, PGRMC1, PHAX, PHB1, PHETA2, PHEX, PHF12, PHF21A, PHF5A, PHGDH, PHRF1, PI4KA, PICK1, PIERCE2, PIEZO1, PIGQ, PIGW, PIH1D1, PIK3R5, PIN4, PITHD1, PITPNA, PITPNM1, PKD1, PKD1L2, PKIA, PKIG, PLA2G4D, PLA2G6, PLA2G7, PLA2R1, PLAC9, PLAGL2, PLAU, PLBD1, PLBD2, PLCB1, PLCB4, PLCG1, PLEC, PLEKHA7, PLEKHG2, PLEKHG3, PLEKHG5, PLEKHG6, PLEKHJ1, PLEKHM1, PLEKHO1, PLIN5, PLK3, PLOD3, PLPP1, PLXDC2, PLXNA2, PLXNA3, PLXND1, PML, PMPCA, PNKP, PNO1, PNPLA2, PNPLA7, PNRC2, POFUT3, POLD1, POLDIP2, POLL, POLM, POLR1C, POLR2A, POLR2G, POLR3C, POLR3K, POMC, POMT1, PON2, POR, POU2AF1, POU2F2, PPAN, PPARA, PPARD, PPARGC1B, PPBP, PPCDC, PPFIA2, PPIE, PPL, PPM1A, PPM1J, PPM1L, PPP1R12B, PPP1R12C, PPP1R14A, PPP1R14B, PPP1R15A, PPP1R27, PPP1R3D, PPP1R9B, PPP2R3A, PPP4R1, PPP6R1, PPP6R2, PPT1, PRDM15, PRDX4, PRDX6, PREX1, PRF1, PRIM2, PRKAB1, PRKACA, PRKCA, PRKCD, PRKD2, PRKG1, PROCA1, PROK2, PROM1, PROS1, PRPF6, PRPSAP1, PRR14L, PRR33, PRR5, PRR5L, PRRC2A, PRRC2B, PRRG1, PRSS12, PRSS55, PRTN3, PSAP, PSD2, PSD3, PSMA4, PSMB7, PSMC2, PSMC3, PSMC4, PSMD10, PSMD13, PSMG3, PTAFR, PTCH1, PTDSS2, PTGER4, PTGES3L, PTGIR, PTGS1, PTGS2, PTK2B, PTK6, PTMA, PTOV1, PTP4A2, PTP4A3, PTPMT1, PTPN1, PTPN14, PTPN22, PTPN7, PTPN9, PTPRE, PTPRK, PTPRO, PTPRQ, PTX4, PUSL1, PXN, PYCR1, PYGO1, PYROXD2, QPCT, QRICH2, QSOX2, QTRT2, RAB11FIP5, RAB12, RAB27A, RAB27B, RAB29, RAB31, RAB32, RAB38, RAB3D, RAB3IL1, RAB40B, RAB40C, RABEP2, RABL6, RAC3, RACGAP1, RACK1, RAD23A, RAD51AP1, RAD54L2, RADIL, RAI1, RALA, RAMP2, RAN, RANBP1, RANBP3, RANGAP1, RAP1GAP2, RAPGEF1, RARA, RARG, RASA3, RASGEF1A, RASGRP1, RASGRP2, RASGRP4, RASL11B, RAVER1, RBBP9, RBIS, RBL1, RBM10, RBM47, RCN2, RCOR1, RCOR2, RCVRN, RDH14, REC8, RECQL5, REEP2, RELT, REM2, REPS2, RETN, RETREG1, RFC3, RFESD, RFX1, RGCC, RGL2, RGS1, RGS19, RGS2, RHBDF2, RHBDL1, RHBDL2, RHCE, RHOB, RHOH, RHOU, RIDA, RIN2, RIN3, RIPK1, RIPOR1, RNASE4, RND2, RNF11, RNF121, RNF122, RNF13, RNF141, RNF19B, RNMT, RNPEPL1, ROGDI, RORC, RPA3, RPL11, RPL17-C18orf32, RPL24, RPL3, RPL32, RPL34, RPL36AL, RPL37, RPL4, RPL5, RPL7, RPL7A, RPL7L1, RPS12, RPS17, RPS18, RPS20, RPS24, RPS25, RPS27A, RPS27L, RPS29, RPS3, RPS3A, RPS4X, RPS5, RPS6KA2, RPS6KB2, RPS7, RPSA, RPUSD1, RPUSD3, RRAGB, RRAGC, RRBP1, RRP1, RRP12, RRP7A, RSAD1, RSL24D1, RSU1, RTKN2, RTL5, RTL6, RTRAF, RUBCNL, RUFY4, RUNDC3A, RUNX1, RWDD1, RXFP4, RXRA, RYK, S100A12, S100A8, S100PBP, S1PR1, SACK1G, SAMD1, SAMD12, SAMD13, SAMD3, SAMD4B, SAP130, SAP30, SAP30L, SAR1A, SARM1, SART1, SBDS, SBF1, SBK1, SBNO2, SC5D, SCAF1, SCAMP5, SCAP, SCARB2, SCART1, SCD, SCD5, SCG5, SCIMP, SCP2, SCPEP1, SCRG1, SCUBE3, SCX, SDC3, SEC11C, SEC14L1, SEC16A, SEC31B, SEC61B, SEC61G, SEL1L3, SELP, SEMA3B, SEMA6B, SEMA6D, SEMA7A, SENP8, SEPHS1, SEPTIN1, SEPTIN12, SERINC4, SERP1, SERPINB1, SERPINB2, SERPINB8, SERPINE1, SERPINF1, SERPINF2, SERPING1, SERPINI1, SESN1, SESN2, SESTD1, SETD1A, SEZ6, SF3B6, SFT2D2, SFT2D3, SFXN3, SFXN5, SGIP1, SGK1, SGPP2, SGSM2, SH2B1, SH2D3C, SH3BGR, SH3BGRL2, SH3BP2, SH3BP5, SH3PXD2B, SH3TC1, SHARPIN, SHC1, SHCBP1L, SHMT2, SHOC1, SIDT2, SIGIRR, SIK2, SIK3, SIPA1, SIPA1L1, SIT1, SIVA1, SKA2, SKIC8, SLAMF1, SLAMF6, SLC11A1, SLC12A7, SLC13A5, SLC14A2, SLC15A2, SLC17A9, SLC19A1, SLC1A2, SLC1A4, SLC22A15, SLC22A17, SLC22A23, SLC22A4, SLC22A7, SLC24A1, SLC24A4, SLC25A22, SLC25A24, SLC25A37, SLC25A39, SLC25A4, SLC26A2, SLC26A6, SLC26A8, SLC27A3, SLC28A2, SLC29A3, SLC2A13, SLC2A4RG, SLC2A5, SLC33A2, SLC35A1, SLC35A5, SLC35F6, SLC35G1, SLC36A1, SLC38A12, SLC40A1, SLC43A2, SLC43A3, SLC44A2, SLC45A1, SLC45A4, SLC46A2, SLC4A1, SLC4A11, SLC51A, SLC5A3, SLC66A1, SLC6A3, SLC6A6, SLC6A9, SLC71A2, SLC75A1, SLC9A5, SLCO2B1, SLCO4A1, SLCO4C1, SLFNL1, SMAP2, SMARCC2, SMG5, SMG6, SMG9, SMIM15, SMIM19, SMIM33, SMIM8, SMPD1, SMPX, SMURF1, SMURF2, SMYD2, SNAI1, SNAPC4, SNAPIN, SNCG, SNRNP70, SNRPA, SNRPD1, SNRPE, SNRPG, SNU13, SNX10, SNX19, SNX24, SNX29, SNX30, SNX5, SOAT1, SOCS3, SOD1, SOD3, SORL1, SORT1, SOX13, SOX30, SOX6, SP4, SPATA6, SPC25, SPCS1, SPEN, SPI1, SPIDR, SPINK4, SPINT2, SPNS2, SPNS3, SPOCK2, SPON1, SPP1, SPPL2B, SPR, SPTA1, SPTB, SPTBN5, SQLE, SRC, SREBF2, SRGAP2, SRGAP3, SRI, SRP14, SRP72, SRP9, SRPRB, SRRM2, SRSF12, SRSF2, SSBP4, SSC4D, SSH1, STAB1, STAT3, STAT5B, STEAP4, STEEP1, STK11IP, STK25, STK3, STK32B, STK35, STK36, STK40, STMN1, STOM, STOML2, STRAP, STRIP2, STRN4, STX11, STX8, SULF2, SULT1A3, SULT2B1, SUMO2, SUMO3, SUOX, SUPT16H, SUPT6H, SURF1, SURF6, SUSD5, SUSD6, SUV39H1, SYNE2, SYNE3, SYNJ1, SYNPO, SYT14, SYTL1, SYTL3, SYTL4, SZT2, TACC3, TACO1, TACR2, TAF1C, TAF3, TAFAZZIN, TAGAP, TAL1, TANC2, TANGO6, TARM1, TASOR2, TBC1D1, TBC1D10B, TBC1D10C, TBC1D16, TBC1D17, TBC1D2, TBC1D8, TBC1D9, TBKBP1, TBL3, TBX21, TBX6, TC2N, TCEA1, TCEA2, TCF25, TCF3, TCF7L2, TCIRG1, TCOF1, TCTN3, TECPR1, TEDC1, TEDC2, TEK, TENM1, TENT5A, TENT5C, TEP1, TERT, TES, TET1, TET3, TEX26, TEX9, TFAP4, TFDP1, TFE3, TFPI, TGFA, TGFB1, TGFB2, TGIF1, THAP12, THAP3, THBD, THBS1, THEMIS2, THRB, THY1, TIAM1, TIE1, TIMM29, TIMM44, TIMM50, TIMM8A, TIMP3, TINAGL1, TIPRL, TJAP1, TK2, TLL1, TLN1, TLR10, TLR3, TLR4, TLR5, TLR8, TM4SF1, TMC6, TMC8, TMCC2, TMED10, TMED3, TMED5, TMED7, TMEM106A, TMEM106C, TMEM107, TMEM115, TMEM123, TMEM131, TMEM140, TMEM141, TMEM144, TMEM14A, TMEM151B, TMEM164, TMEM170B, TMEM175, TMEM177, TMEM183A, TMEM184B, TMEM203, TMEM204, TMEM209, TMEM40, TMEM43, TMEM45B, TMEM63A, TMEM88, TMEM9, TMEM94, TMPPE, TMPRSS11E, TMSB10, TMUB1, TNF, TNFAIP2, TNFRSF11A, TNFRSF13C, TNFRSF17, TNFRSF19, TNFRSF1A, TNFRSF1B, TNFSF13B, TNFSF15, TNK2, TNNI2, TNR, TNRC18, TNRC6B, TNS3, TOB2, TOM1L1, TOM1L2, TOMM40, TOMM70, TONSL, TOP2A, TP53I13, TP53INP1, TP53TG5, TPCN1, TPM2, TPP1, TPPP, TPPP3, TPRN, TPX2, TRABD, TRAF2, TRAF3IP3, TRAF7, TRAK1, TRAK2, TREML2, TRIB1, TRIB2, TRIM10, TRIM14, TRIM2, TRIM23, TRIM25, TRIM56, TRIM58, TRIM72, TRIO, TRIP13, TRMT61A, TRMU, TRPM2, TRPM6, TRPS1, TRRAP, TSC2, TSC22D4, TSLIG1, TSPAN12, TSPAN17, TSPAN2, TSPAN3, TSPAN33, TSPAN6, TSPYL2, TSPYL5, TSR1, TSR2, TSSC4, TSTD1, TTC13, TTC14, TTC31, TTC4, TTC7B, TTC9, TTI2, TTLL12, TTLL3, TTLL7, TTYH3, TUBA4A, TUBGCP2, TUT7, TXNDC15, TXNDC5, TXNDC9, TXNL4B, TYK2, TYROBP, UBA1, UBALD1, UBASH3A, UBE2E2, UBE2H, UBE2J1, UBE2O, UBE3C, UBN1, UBR4, UBTD2, UBTF, UBXN11, UBXN8, UCP2, UFL1, UHRF1, ULBP1, ULK1, ULK4, UMPS, UNC13B, UNC13D, UNC5A, UNC5C, UNG, UPF1, UPP1, UQCC4, UQCR10, UQCRC2, UQCRFS1, UQCRQ, URI1, USP16, USP20, USP31, USP35, USP42, USP6NL, UTP15, UXT, VAC14, VARS1, VASN, VAT1, VAV2, VAV3, VCAN, VDR, VMA22, VMP1, VNN1, VOPP1, VPREB1, VPS29, VPS35, VPS36, VPS37B, VPS37C, VPS53, VPS9D1, VRK3, VSIG4, VSIR, VSTM1, VSTM4, VTA1, VWA1, VWA7, WAS, WASF2, WBP1, WBP2, WDHD1, WDR17, WDR74, WDR77, WDR89, WDR90, WEE2, WFS1, WIPF2, WIPI1, WLS, WNT2B, WNT3, WNT5B, WNT8B, WRAP73, WSCD2, WWC2, WWC3, WWP2, XBP1, XPO6, XRCC1, XRCC5, XTBD1, XYLT1, YEATS4, YIF1B, YIPF5, YPEL3, YPEL4, YWHAB, YWHAZ, ZBTB22, ZBTB32, ZBTB45, ZBTB48, ZC3H12D, ZC3H3, ZC3HAV1, ZCCHC14, ZCCHC2, ZCCHC9, ZEB2, ZFAND3, ZFAT, ZFHX3, ZFP36, ZFPM2, ZFTA, ZFTRAF1, ZFYVE21, ZFYVE26, ZKSCAN7, ZMIZ1, ZMIZ2, ZMYND8, ZNF213, ZNF239, ZNF316, ZNF322, ZNF367, ZNF385A, ZNF444, ZNF467, ZNF48, ZNF516, ZNF527, ZNF541, ZNF567, ZNF598, ZNF599, ZNF609, ZNF618, ZNF628, ZNF649, ZNF683, ZNF687, ZNF703, ZNF79, ZNF792, ZNF853, ZNF865, ZNFX1, ZPBP2, ZSCAN2, ZSCAN20, ZSWIM4, ZSWIM8, ZYX

Column: mmc8.xlsx-Sheet1-Unnamed_3
Caption: two adjacent development stages. We showed the overall development-dependent patterns in Figures 3E–3H and **Table S7**  Table S7. The expression pattern of DE molecules and their functions, related to Figure 3
Genes (251): A4GALT, ABCC1, ABCD1, ACAP1, ACAP3, ACHE, ADAM8, ADAMTSL4, ADD2, AGR2, AKAP17A, ANKLE1, ANKRD13D, ANKRD61, AP5Z1, APBA3, ARAP1, ARHGAP27, ARID3A, ASPG, ATG2A, ATP1B4, AXIN1, AXIN2, BAG6, BHLHA15, BST1, C2CD3, C3, C5AR1, CA12, CA2, CACNA1E, CALCOCO1, CALCRL, CAPN15, CARS1, CCDC170, CCDC9, CCM2L, CCSER1, CDC34, CDHR5, CEBPB, CEBPE, CEP104, CEP43, CHST15, CIC, CLCN7, CNGA4, CNOT3, CORO6, CPT1A, CRACR2A, CRISPLD2, CSF1, CSNK1D, CST3, CSTA, CXCL2, DBN1, DHX34, DMTN, DNAJB13, DOCK4, DOT1L, DUSP1, DYNLT4, EME2, EPB42, EPN1, EPS8, ERFE, ERMAP, ETS2, EXPH5, FAAP100, FADS3, FAM110B, FAM53A, FCRLA, FHDC1, FHIP1B, FLII, FLT3, FLVCR2, FOS, G6PD, GAA, GAK, GIGYF1, GLDC, GNAT3, GPAT4, GPSM1, GRAMD1A, GTPBP1, HAUS7, HBZ, HGS, HIC1, IL17C, IL36R, INMT, IRAK1, ISG15, KDM6B, KIF1A, KIF21B, KIFC2, LLGL1, LMF2, LRRC36, LSP1, LTA4H, LTF, MAMDC2, MAN1C1, MAP4K2, MAPK4, MAST2, MAZ, MED25, MGRN1, MMP25, MN1, MROH1, MRPS2, MS4A8, MSR1, MTARC2, MX1, MYBPC3, NAGK, NAV1, NCLN, NDST1, NECTIN1, NELFA, NELL2, NLRP12, NLRX1, NPEPL1, NR4A1, NUMA1, OLIG2, OR52W1, OSBPL7, PALM, PAPLN, PCED1B, PDE4A, PFKFB3, PFN2, PIK3R5, PITPNM1, PLA2G7, PLCB1, PLEKHA5, PML, PNKP, PPL, PPP6R1, PRR33, PRR5L, QSOX2, RAB3IL1, RABL6, RANGAP1, RARA, RELT, RGS19, RNF121, RPS29, RXFP4, RXRA, SAMD1, SBF1, SCAF1, SCAP, SERPINF2, SFXN3, SGSM2, SH3BP5, SIPA1, SLC17A9, SLC19A1, SLC25A39, SLC2A5, SLC37A1, SLC4A1, SLCO2B1, SMG6, SNAPC4, SORL1, SPNS2, SPNS3, SPTA1, SPTB, STRN4, STXBP1, SULF2, SUSD6, TACC3, TAFAZZIN, TBC1D17, TCF7L2, TCOF1, TGM1, THY1, TINAGL1, TLR3, TMC8, TMCC2, TMCC3, TMEM107, TMEM175, TNRC18, TNS3, TPM2, TPPP3, TREML2, TRIM10, TRIM58, TRPM2, TSC22D4, TSPAN33, TTC21A, TTLL12, UBASH3A, UBE2O, UCP2, UNC5C, USP35, VARS1, VIM, VPREB1, VPS37B, VPS9D1, WDR74, XPO6, YPEL4, ZC3H7B, ZFTRAF1, ZFYVE21, ZNF467, ZNF687, ZNF865, ZSWIM4, ZYX
